Paper: PMC7217862
Source: Rummagene, which extracts columns of genes from supplementary tables. Genes are given as human symbols even where the study used another organism, and not in the table's order.

Column: 41598_2020_Article_64664.nxml--Gene
Caption: We detected 50 mtDNA variants in total for SAS and SAS tumour spheres, and 2**4**  Lists of variants discovered in SAS, SAS tumour spheres, and H103SASD-loopMT-RNR1MT-RNR2MT-ND1MT-ND2MT-TAMT-CO1MT-CO2MT-ATP6MT-CO3MT-ND3MT-ND4LMT-ND4MT-TL2MT-ND5MT-ND6MT-CYBMT-TT
Genes (14): KITLG, SPTSSB, LIN28A, SCD, ID1, SOX2, ZSCAN10, PRSS8, CCL2, SALL4, KLK10, ACSS2, KLF4, CYP24A1

Column: 41598_2020_Article_64664.nxml--Mitochondrial_region
Genes (12): MT-ND1, MT-ND3, MT-CO2, MT-ND5, MT-CO3, MT-ND6, MT-ND4, MT-CYB, MT-ATP6, MT-ND2, MT-ND4L, MT-CO1
